Paper: PMC8779533
Source: Rummagene, which extracts columns of genes from supplementary tables. Genes are given as human symbols even where the study used another organism, and not in the table's order.

Column: jcm-11-00396.nxml--Unnamed_0
Caption: mL. Preoperative radiographic parameters, including PD, PIA, LMD, FPD, and PTL, are shown in **Table 1**  Preoperative linear and angular parameters of 271 cervical pedicles. All data are presented as mean ± standard deviationC3C4C5C6C7
Genes (5): C3, C4A, C5, C6, C7
